Gene lists read by software from the paper's tables and supplementary files (Rummagene). Names were converted to human gene symbols, whatever the organism studied; row order is not kept.

Genes (13): ATF3, IL6, FOS, SLC25A3, MPC1, FOSB, COQ7, IL10, TERT, MT-CYB, ATP5MF, JUN, HIGD1A
Column: ADVS-13-e13117-s001.docx-0-Gene

Paper: PMC12850329
